Paper: PMC6060127
Source: Rummagene, which extracts columns of genes from supplementary tables. Genes are given as human symbols even where the study used another organism, and not in the table's order.

Column: 41598_2018_29329_MOESM1_ESM.docx-0-Genes
Caption: 3B. Among these common genes, 414 were significantly upregulated, whereas 38 were downregulated (Table **S1**)  Supplementary Information
Genes (436): AADAT, ABCC3, ABCG1, ACHE, ACKR3, ACTN2, ADAMTS4, ADAR, ADM2, AGER, AHRR, AKR1B1, ALDH5A1, ALPK1, ANGPT2, ANKLE1, ANKRD33B, ANO9, APLF, APOBEC3F, APOBEC3G, APOL1, APOL2, APOL3, APOL6, ARHGEF16, ARID5A, ARRDC2, ARSI, ATF3, ATG16L2, ATP10A, ATP6V1C2, B2M, B3GNT7, BAMBI, BATF2, BATF3, BCL3, BDNF, BIRC3, BPGM, BRICD5, BRSK1, BST2, BTN3A1, BTN3A2, BTN3A3, C11orf96, C1QTNF1, C1R, C1S, C2CD4A, C3, CA9, CABP7, CACNA1D, CACNB1, CAPN12, CARD11, CASP7, CBX4, CCL2, CCL5, CCR10, CD40, CD70, CDC42EP5, CDH6, CEACAM19, CEBPB, CEBPD, CELSR3, CEND1, CES3, CFAP57, CFB, CGB7, CH25H, CHEK2, CHML, CIMAP1B, CITED4, CLDN4, CMPK2, CNTNAP1, COL16A1, COL1A2, COL7A1, COXFA4L3, CP, CPEB3, CREBRF, CSF1, CTSS, CX3CL1, CXCL1, CXCL10, CXCL11, CXCL16, CXCL2, CXCL3, CXCL6, CYP2J2, DACH1, DDIT3, DDX60, DDX60L, DENND2D, DEPP1, DHX58, DNAJB9, DRAM1, DTX3L, EFNA1, EIF2AK2, ELF3, EML2, ENO3, EPOP, EPS8L1, EPSTI1, ERN1, ERO1B, ERRFI1, ETS1, ETS2, ETV7, FAM20A, FBXO6, FLT3LG, FMNL1, FOXA3, FST, GABRA5, GBP2, GBP4, GCH1, GDF15, GFPT2, GMPR, GPR176, GRIN2D, GRIP2, GTPBP1, GUCA1B, H1-0, H3C13, HAPLN3, HEATR9, HECA, HELZ2, HERC5, HERC6, HES4, HES7, HEXD, HEY2, HFE, HIP1R, HLA-A, HLA-B, HLA-C, HLA-DOB, HLA-E, HLA-F, HOOK2, HOXB9, HSD17B2, HSH2D, HSPA2, ICAM1, ICAM5, IDO1, IER3, IFI16, IFI27, IFI35, IFI44, IFI44L, IFI6, IFIH1, IFIT1, IFIT2, IFIT3, IFIT5, IFITM1, IFITM2, IFITM3, IFNB1, IFNL2, IFNLR1, IL15, IL15RA, IL18BP, IL32, IL4I1, IL6, IL7R, IRAK2, IRF1, IRF2, IRF7, IRF9, ISG15, ISG20, ITPRIP, IVL, JAK3, JUNB, KCNN1, KCNQ4, KCNV1, KDM7A, KLF4, KLHDC7B, KLHL15, KMO, KRT17, KSR1, LBH, LGALS3BP, LGALS9, LGI4, LMCD1, LRIG3, LRRC75A, LTB, LY6E, MAFF, MANEAL, MAP2, MAP3K8, MAP7D2, MAPK13, MAPK8IP2, MATN1, MFSD2A, MGP, MICB, MISP, MMD, MMP25, MOB3C, MR1, MTMR11, MUC1, MX1, MX2, MXD1, N4BP1, N4BP3, NAGS, NDRG1, NEURL3, NEXN, NFATC4, NFIL3, NFKB2, NFKBIA, NFKBIE, NID1, NLGN4Y, NLRC5, NMI, NPTX1, NRP2, NSG2, NUAK2, NYAP1, OAS1, OAS2, OAS3, OASL, ODAD1, OPTN, OTUD1, OVGP1, P2RX7, PARP10, PARP12, PARP14, PARP9, PATL2, PCDHGA2, PCDHGB1, PCGF5, PDE4B, PDGFD, PDZD2, PDZK1IP1, PELI1, PER1, PGF, PHF11, PIK3AP1, PKP1, PLA2G4C, PLAAT4, PLEK2, PLEKHA4, PLEKHF1, PLEKHG6, PLSCR1, PMAIP1, PML, PNPT1, POLR1E, PPM1K, PPP1R13L, PPP1R15A, PRADC1, PRICKLE3, PRKCD, PRRT4, PSMB8, PSMB9, PTGS2, PTX3, RAD9A, RAET1L, RASSF10, RASSF4, RELB, REM2, RHBDF2, RHEBL1, RIGI, RLBP1, RNF19B, RNF213, RORB, RRAD, RRAS, RSAD2, RTP4, S1PR2, SAA2, SAMD9L, SAMHD1, SBNO2, SBSPON, SCD5, SCN3A, SCO2, SECTM1, SELENOK, SERPING1, SESN3, SH2B3, SH3BP1, SHFL, SIPA1L2, SLC15A3, SLC1A3, SLC25A28, SLC26A11, SLC2A13, SLC39A8, SLC43A3, SLC8B1, SNX16, SOD2, SP100, SP8, SPACDR, SPINT1, SQOR, ST6GAL2, STARD10, STARD4, STAT1, STAT2, STAT5A, STOM, SYNGR3, TAP1, TAP2, TAPBP, TAPBPL, TDRD7, THEMIS2, TIFA, TLR2, TMC6, TMEM140, TMEM178A, TMEM229B, TMEM255A, TMEM62, TMEM63A, TMEM92, TNC, TNFAIP2, TNFAIP3, TNFAIP6, TNFAIP8, TNFRSF14, TNFRSF9, TNFSF10, TNFSF13B, TNFSF9, TNIP1, TRABD2A, TRANK1, TRIM14, TRIM21, TRIM25, TRIM69, TTBK2, TXNIP, TYMP, UBA7, UBE2L6, UBR4, USP18, VASN, VCAM1, VEGFA, VEGFC, VSIG10L, VXN, WNT2B, WSB1, WTAP, XAF1, XRN1, ZC3H12A, ZC3H12C, ZC3HAV1, ZFP36, ZNF267, ZNF296, ZNF385C, ZNF467, ZSCAN4

Column: 41598_2018_Article_29329.nxml--Genes
Caption: ZIKV, i.e., JEV, WNV, and DENV. Of the ZIKV meta-signature 115 genes (Fig. 4A), 7**2**  Core set of genes associated with ZIKV infectionABCG1ACSL3CNTNAP1CRTC2CRY2DDX58DOCK6ERO1LBFGFR1OP2HECAITSN2MAPK13NYAP1OPTNPLCD1PPP4R1LPXKRBM33SAMD8SAV1SEC. 24 ASELKSERTAD2SH2B3SIX4SLC39A14TNFRSF10BTNFRSF14TNFSF9TOB1TRIP10TTBK2TYW5UGCGZBTB34ALDH5A1ARMC6CHMLDANCRPKI55RBM12UTP20
Genes (38): ABCG1, ACSL3, ALDH5A1, ARMC6, CHML, CNTNAP1, CRTC2, CRY2, DOCK6, ERO1B, FGFR1OP2, HECA, ITSN2, MAPK13, NYAP1, OPTN, PLCD1, PXK, RBM12, RBM33, RIGI, SAMD8, SAV1, SELENOK, SERTAD2, SH2B3, SIX4, SLC39A14, TNFRSF10B, TNFRSF14, TNFSF9, TOB1, TRIP10, TTBK2, TYW5, UGCG, UTP20, ZBTB34
